Gene lists read by software from the paper's tables and supplementary files (Rummagene). Names were converted to human gene symbols, whatever the organism studied; row order is not kept.

Genes (410): BTF3L4 PRKCD ZFR LIN7C OTUD6B SSH3 EFHC1 ZFYVE21 ZNF367 NMI SOCS3 OARD1 WDR12 ARRB1 LIMK2 CYB561D2 XPC MTX2 USP16 GM2A DCP1B GPALPP1 SP3 FUCA1 SLC31A1 SMAD3 PAIP1 ZNF638 SETD1A DNM1 FAM222B SESN1 CDC50A AKT1S1 ORC4 COL6A1 IBTK HMOX2 SULF2 COQ2 MICALL2 MRPL3 MRPL28 FAM76B EIF2A ZDHHC20 PRIMPOL FNDC3A GHITM MRPS12 PPP1R2 YIPF4 LTAP1 SCPEP1 FAM204A SGPP1 KDM4B CASP4 TMEM106B CDKN1A DEK UBXN2A ADAMTS7 ZFAND1 NISCH RSL24D1 IER3IP1 FARSB ORMDL1 ACTR6 ETFRF1 SKA1 NFS1 KIF23 GPX8 BTG2 PLRG1 GTF2H2C CIC LRP1 ABHD13 PDS5A RAD50 SEMA6B ZGPAT REEP6 H2BC13 DDHD2 ASB3 MCTS1 AGPAT1 SLC7A1 ASF1A MED4 MARCHF2 B4GALT7 EEF1E1 ANXA1 HIKESHI ANKRD49 MAD1L1 RPL36A LRPAP1 PCGF3 ZCCHC8 PLCD3 H2BC11 CLP1 GARS1 DUSP16 BLOC1S5 SLC60A2 CCDC28A MADD TUBE1 NUP37 CCNC H2BC5 AASDH ANGEL1 PLK4 NADSYN1 TSPAN10 CBX6 TTPAL CEBPZ VPS29 APPL1 EIF4EBP1 PSMG1 ZNF518A GAK LYRM7 TATDN1 ZNF24 DDX50 PUS7L CISD2 H2BC4 PPIL3 CHMP1A IL4R POLD3 CBX3 MTHFD2 COMT SCRIB SMIM26 APIP PPM1B SLC39A6 PPIL4 METTL15 ADCY6 THAP12 C17orf75 AGPS ZC3H8 BCAS2 POC5 CMC1 RAB6A SLC4A1AP PGBD2 GNG10 HRAS ZNF219 KCTD17 TTYH3 PRELID3B TARS1 COL4A5 CST3 H2AC14 KSR1 POLI TMEM179B TCTA MTDH MIPOL1 MIMS2 ARMC1 TP53INP1 TM7SF3 NARS2 USP1 WDR59 NFE2L3 SBF1 GLI4 ALG10B ARAP1 H1-2 ATF6 MIA2 PDIK1L GLRX2 PPP3R1 RPL28 SHOC2 PICK1 S1PR2 DYRK4 PRMT3 TRMT13 RHBDF2 EIF2S2 TMX1 SEC22C STAM2 ITGB3BP MOB4 DTWD2 PAK1IP1 THAP2 SUMO1 RABGGTA SHC1 RFC3 MR1 SMIM13 RHOT1 CCDC59 BLZF1 NSMCE4A RAP2C SLC12A7 TAPT1 MMUT RPL22L1 MNAT1 CEP120 CACNB3 PARP16 RIMOC1 TRIM22 WDR41 TNFRSF14 ALDH1B1 STMN3 TMEM87A ZNFX1 SDF2 ABCA2 SKIC3 SPG7 RRN3 DNAJB9 STMN1 WDR76 MGRN1 NHLRC2 CENPQ TCEA1 FAM193A NOL7 SERP1 PANK1 TMA16 SCAMP5 LYSMD2 NAV3 EI24 SEPTIN10 THBS3 TIMM9 CTR9 PPM1D DDX59 TUBB4B SMAD4 KIF5B LGMN ZBTB48 HJURP STEAP3 DMXL1 TAF9 DGKA USP25 EXOSC8 KRI1 KIAA1143 MYO9B PARD6G SRSF8 XPOT NFATC2IP SIAH2 PNPT1 DGKZ TIPE1 TMEM126A RALGDS C5orf34 RPAP2 VAV2 ZNF25 PPP4R3B KICS2 NAP1L1 SPIDR SMC3 BSCL2 MTERF3 OXNAD1 NXN TM2D1 TXNDC9 PTPMT1 TMEM267 UFL1 ZNF480 SKI HSPA13 HPF1 CEP290 DPP3 MTMR10 BCL2L2-PABPN1 ACTA2 RHBDL1 XBP1 H3C2 GTF2H2 ANXA4 SPIN1 CENPK NLK NEK7 BLTP3A BLTP2 KIZ ZGRF1 DPM1 ZNF146 TUSC2 MMP24OS GNPNAT1 PI4K2B AGO1 C14orf119 H1-4 COL27A1 CEP170B BMI1 DRAM1 FDXR SCO2 TMED5 C1orf122 MYPOP GTPBP8 LRRC40 TRIM5 CETN3 U2AF1L4 THNSL1 WDR37 SCYL2 NSUN3 CEBPG CES2 MTIF2 EIF3E LIMD2 EPRS1 COMMD3 SORBS3 MRPS18B ATRAID HSPG2 FAM216A NRAS RDH11 SNAPC4 NDUFV3 NECTIN1 C1D QRSL1 RHOT2 YEATS4 RWDD4 TSTD2 U2SURP PIP5K1C UBE2J1 RAD51AP1 DCUN1D5 SNX24 ZNF275 CAPS ATF2 TIPRL GMFB SFXN5 RPL21 PHGDH SEMA3B PGGHG NRBP2 URI1 TWNK SLC25A32 FBXL6 HSD17B11 TRIM28 TTC39B KTN1 EEF1AKMT2
Column: 262_2025_4141_MOESM2_ESM.xlsx-DE-Unnamed_1; 262_2025_4141_MOESM2_ESM.xlsx-DE-Unnamed_19

Genes (409): CST3 SULF2 CDKN1A LRRC40 SETD1A GTF2H2C H2BC5 LRPAP1 ZGRF1 ADCY6 SEPTIN10 GLRX2 METTL15 REEP6 CLP1 DCUN1D5 VAV2 RPL28 RFC3 ARRB1 LGMN GAK LTAP1 ZNF25 HSD17B11 NHLRC2 SFXN5 SMC3 ANXA4 WDR59 CACNB3 EEF1AKMT2 PRIMPOL SEC22C RDH11 DDX59 SPG7 WDR12 DCP1B ORMDL1 GPALPP1 TTYH3 EFHC1 SDF2 ZNF146 SOCS3 CHMP1A TMEM87A KIF23 H1-2 PHGDH PPM1B COMT NXN SLC12A7 ACTR6 CDC50A XPC CEP290 MAD1L1 CES2 MRPS18B MCTS1 VPS29 TATDN1 C14orf119 TRIM22 WDR41 ZDHHC20 NFE2L3 KDM4B BTF3L4 OARD1 COL27A1 C17orf75 SNAPC4 U2AF1L4 ZCCHC8 EIF3E EPRS1 GARS1 PLCD3 SORBS3 MIMS2 PRELID3B TSPAN10 PTPMT1 MIA2 PDS5A CENPK NSMCE4A HRAS H2AC14 ACTA2 CETN3 TTC39B GLI4 PLRG1 URI1 SUMO1 NRBP2 IER3IP1 TAPT1 DUSP16 IBTK ABHD13 NFATC2IP FDXR CCDC59 LIN7C TM7SF3 RSL24D1 S1PR2 LYSMD2 ALG10B SLC7A1 CAPS PNPT1 SLC60A2 GPX8 TMA16 NAP1L1 ZNF638 RRN3 XPOT NDUFV3 OTUD6B PARD6G TUSC2 UBE2J1 MGRN1 THAP2 SRSF8 SBF1 MADD CEP120 CEP170B KICS2 ZFAND1 H3C2 SKI HIKESHI ZNFX1 PRKCD ZNF24 MICALL2 OXNAD1 DYRK4 PIP5K1C H2BC11 RHOT1 PPIL4 NRAS DPM1 C1D ARAP1 RAD51AP1 TUBB4B SPIDR NUP37 EI24 PPP4R3B UBXN2A BSCL2 SCYL2 GMFB SMAD4 NADSYN1 SLC39A6 USP16 POLD3 USP25 ZBTB48 SIAH2 NOL7 SLC25A32 SP3 SKIC3 CMC1 CENPQ PI4K2B DDHD2 PRMT3 RIMOC1 LIMK2 COL4A5 DDX50 DMXL1 TAF9 RAP2C CBX3 LRP1 SGPP1 NISCH TMEM126A GTF2H2 MRPL28 CCNC BLTP2 RWDD4 NMI PPP1R2 TCTA PPM1D ARMC1 NAV3 WDR76 STAM2 PAK1IP1 TM2D1 TARS1 GNG10 TRMT13 TSTD2 BLTP3A MMP24OS PSMG1 SLC31A1 LYRM7 EIF2S2 CTR9 C5orf34 GM2A ZNF219 BLOC1S5 FAM222B THBS3 ITGB3BP RALGDS NSUN3 PARP16 ADAMTS7 ZFYVE21 COQ2 HMOX2 SCRIB TRIM5 KIZ ANGEL1 AASDH SMIM13 MTIF2 NLK CYB561D2 MTX2 RHBDL1 MTDH BCL2L2-PABPN1 BMI1 APPL1 MRPL3 YEATS4 ETFRF1 TP53INP1 SEMA6B SMIM26 FAM216A PPIL3 ZNF275 NECTIN1 MTHFD2 DNAJB9 ZFR UFL1 RAB6A U2SURP C1orf122 THAP12 AGPAT1 SNX24 ASF1A ANKRD49 TMED5 AKT1S1 TIPRL FAM76B POLI MR1 COMMD3 IL4R MMUT FARSB KIF5B TUBE1 ZNF518A CIC CCDC28A ALDH1B1 CBX6 TMEM179B NFS1 MARCHF2 ZC3H8 ATRAID ORC4 STMN1 ASB3 COL6A1 RPL21 SCAMP5 HSPA13 PAIP1 B4GALT7 SKA1 MED4 XBP1 RAD50 EIF2A CEBPG DGKZ TIPE1 RHBDF2 SHOC2 HSPG2 FAM193A THNSL1 PANK1 FUCA1 SLC4A1AP TWNK QRSL1 PLK4 DGKA DRAM1 RPL36A FAM204A STEAP3 SERP1 EXOSC8 RPAP2 PICK1 SEMA3B USP1 AGO1 KTN1 MTMR10 PCGF3 EEF1E1 DNM1 CASP4 TMEM267 MYO9B FNDC3A BCAS2 TRIM28 ZNF367 ATF2 ANXA1 SSH3 MTERF3 SESN1 HPF1 MRPS12 KIAA1143 KSR1 CISD2 TMEM106B STMN3 TTPAL SCO2 PPP3R1 MYPOP SPIN1 TCEA1 PDIK1L SHC1 KCTD17 NEK7 BLZF1 CEBPZ TMX1 PGGHG GHITM MNAT1 SCPEP1 SMAD3 TNFRSF14 RABGGTA ATF6 POC5 BTG2 MOB4 EIF4EBP1 ABCA2 LIMD2 GTPBP8 KRI1 RPL22L1 PUS7L ZGPAT TIMM9 GNPNAT1 H1-4 RHOT2 TXNDC9 MIPOL1 APIP NARS2 DEK WDR37 H2BC13 FBXL6 H2BC4 DTWD2 DPP3 ZNF480 PGBD2 YIPF4 HJURP
Column: 262_2025_4141_MOESM3_ESM.xlsx-Annotation-original_id; 262_2025_4141_MOESM3_ESM.xlsx-Annotation-Gene_Symbol

Paper: PMC12457259
